Paper: PMC12384032
Source: Rummagene, which extracts columns of genes from supplementary tables. Genes are given as human symbols even where the study used another organism, and not in the table's order.

Column: biomolecules-15-01177.nxml-Table_A1-DEG_Name
Genes (8): ABCA12, A2M, LMTK1, ABCC3, ABCD1, ABCA1, ABCB10, AAK1

Column: biomolecules-15-01177.nxml-Table_A2-KCN_Gene
Genes (32): KCNA1, KCNE3, KCNK5, KCNK15, KCNJ8, KCNN3, KCNK3, KCNQ5, KCND3, KCNQ3, KCNK6, KCNJ10, KCNT1, KCNE2, KCNJ13, KCNN4, KCNA3, KCNU1, KCNMB4, KCNK2, KCNH3, KCNAB2, KCNK1, KCNQ1, KCNH2, KCNMA1, KCNH8, KCNJ5, KCNQ2, KCNH1, KCNN2, KCNA5
